Paper: PMC4572860
Source: Rummagene, which extracts columns of genes from supplementary tables. Genes are given as human symbols even where the study used another organism, and not in the table's order.

Column: cdd2014193a.nxml--Gene
Caption: Universal PCR Master Mix (Applied Biosystems, Grand Island, NY, USA; 4364103) with selected primers (**Table 1**)  List of primer sequencesNEUROG3PAX4INSNKX6.1NKX2.2PDX1/IPF1HLXB9GCGMAFANEURODISL1PTF1aMIST1AMYLASEELASTASETCF2SOX9CK19ONECUT1CA2CFTRPPIA
Genes (18): BHLHA15, CA2, CFTR, GCG, HNF1B, INS, ISL1, KRT19, MAFA, MNX1, NEUROD1, NEUROG3, NKX2-2, NKX6-1, ONECUT1, PAX4, PPIA, SOX9
